Paper: PMC11552237
Gene lists read by software from the paper's tables and supplementary files (Rummagene). Names were converted to human gene symbols, whatever the organism studied; row order is not kept.

Column: 13075_2024_3421_MOESM2_ESM.pdf-2-Predicted
Genes (13): TNF, TLR7, IL1A, NONO, STAT1, ILF3, IL18, IL1B, TLR9, ERBB2, RELA, IFNG, STAT3
